Paper: PMC11261189
Gene lists read by software from the paper's tables and supplementary files (Rummagene). Names were converted to human gene symbols, whatever the organism studied; row order is not kept.

Column: crt-2023-1294_S1_Table.xlsx-S1_Table-S1_Table_Gene_list_of_the_AlphaLiquid_100
Genes (21): ABL1 AKT1 ALK ATM CCND1 CDKN2A CHEK1 EGFR FGFR3 IDH2 KDR KRAS MPL NFE2L2 PALB2 PDCD1LG2 PTEN RAF1 RET SMAD4 TSC1

Column: crt-2023-1294_S1_Table.xlsx-S1_Table-Unnamed_1
Genes (21): AKT1 AR BARD1 BCR CCND2 CEBPA CHEK2 ERBB2 FLT3 IGF1R KIT MAP2K1 MSH2 NOTCH1 PDGFRA PTPN11 RB1 RHEB ROS1 SMO TSC2

Column: crt-2023-1294_S1_Table.xlsx-S1_Table-Unnamed_2
Genes (19): AKT2 ATM BRAF CCNE1 CHEK1 EGFR ERBB3 GATA3 JAK2 KRAS MAP2K2 MSH6 NPM1 PDGFRB PIK3CA RAD51B RHOA STAG2 U2AF1

Column: crt-2023-1294_S1_Table.xlsx-S1_Table-Unnamed_3
Genes (19): ALK BARD1 BRCA1 CD274 CHEK2 EGFR ERBB2 ESR1 GNA11 JAK3 MAPK1 MTOR NRAS PIK3CA PPP2R2A RAD51C RIT1 STK11 UGT1A1

Column: crt-2023-1294_S1_Table.xlsx-S1_Table-Unnamed_4
Genes (21): APC BRAF BRCA2 CDH1 CDK12 CSF1R FANCL FGFR2 GNAQ KDM6A MAPK3 MDM2 MYC NTRK1 PIK3R1 RAD51B RAD51D REEP5 RNF43 TCF7L2 VHL

Column: crt-2023-1294_S1_Table.xlsx-S1_Table-Unnamed_5
Genes (19): AR BRCA1 BRIP1 CDK12 CDK4 CTNNB1 FBXW7 FGFR1 FGFR3 GNAS KDR MDM2 MET MYCN NTRK2 PMS2 RAD51C RAD54L ROS1

Column: crt-2023-1294_S1_Table.xlsx-S1_Table-Unnamed_6
Genes (19): ARAF BRCA2 BTK CDK4 CDK6 DDR2 FGFR1 FGFR2 HRAS KEAP1 MYC NF1 NTRK1 NTRK3 PPP2R1A RAD51D RAF1 RUNX1 TOP2A

Column: crt-2023-1294_S1_Table.xlsx-S1_Table-Unnamed_7
Genes (20): ARID1A BRIP1 CBL CDK6 CDKN2A DPYD FGFR2 FGFR3 IDH1 KIT MLH1 MYCN NF2 NTRK2 PALB2 PPP2R2A RAD54L RB1 SETD2 TP53

Column: crt-2023-1294_S3_Table.xlsx-S3_Table-Unnamed_3
Genes (14): AKT1 ALK BRAF BRCA2 EGFR ERBB2 KIT KRAS MET MYC NRAS PIK3CA RET ROS1
